Paper: PMC8650352 (part 1 of 2)
Source: Rummagene, which extracts columns of genes from supplementary tables. Genes are given as human symbols even where the study used another organism, and not in the table's order.

Column: JCB_202012097_TableS2.docx-0-siRNA
Caption: purchased from Abcam (Table S1). siRNAs for screen were purchased from Thermo Fisher Scientific (**Table S2**)  lists siRNAs reagents used in this study  Click here for additional data file
Genes (15): CUL1, CUL4A, HERC6, HIF1A, MDM2, NCCRP1, RBX1, TRIM25, TRIM29, UBA52, UBE2S, UCHL5, USP5, VHL, YOD1

Column: JCB_202012097_DataS1.xlsx-VHL_KD_proteinGroups-Gene_names
Caption: used in this study. Table S3 lists the chemical reagents used in this study. **Data S1**  provides information about the proteomics data generated in this study  Click here for additional data file
Genes (1918): AAAS, AARS1, AASDHPPT, ABCB1, ABCC1, ABCC4, ABCE1, ABCF2, ABHD14B, ABI1, ABI2, ABL2, ABRACL, ACACA, ACAP1, ACAT2, ACD, ACLY, ACO1, ACO2, ACOT7, ACP1, ACSL4, ACTB, ACTBL2, ACTG1, ACTN1, ACTN4, ACTR1A, ACTR2, ACTR3, ACY1, ADAM10, ADAM9, ADD1, ADGRL2, ADGRL3, ADH5, ADI1, ADRM1, ADSL, ADSS2, AFDN, AFG2A, AFG2B, AGFG1, AGL, AGO1, AGO2, AGO3, AGPS, AGTRAP, AHCY, AHCYL1, AHNAK, AHSA1, AIDA, AIFM1, AIRE, AK1, AK2, AK6, AKAP12, AKR1A1, AKR1B1, AKT1, AKT2, AKT3, ALB, ALCAM, ALDH16A1, ALDH18A1, ALDH1A2, ALDH7A1, ALDH9A1, ALDOA, ALDOC, ALMS1, ALPL, AMER1, AMOT, AMOTL2, ANAPC1, ANAPC10, ANAPC4, ANAPC5, ANKFY1, ANKIB1, ANKRD13A, ANKRD36, ANKRD50, ANKS1A, ANLN, ANO6, ANXA1, ANXA11, ANXA3, ANXA5, ANXA6, ANXA7, AP1B1, AP1G1, AP1S1, AP2A1, AP2A2, AP2B1, AP2M1, AP3B1, AP5B1, APBB1, APC, APEH, APH1A, APPL1, APRT, ARCN1, ARF4, ARF5, ARF6, ARG1, ARHGAP39, ARHGAP5, ARHGDIA, ARHGEF1, ARHGEF39, ARL15, ARL3, ARL4C, ARL6, ARL6IP1, ARL8A, ARL8B, ARMC6, ARPC1A, ARPC1B, ARPC2, ARPC3, ARPC4, ARRB2, ARRDC1, ARV1, ARVCF, ASCC2, ASCC3, ASNS, ATG9A, ATIC, ATM, ATOH1, ATP10B, ATP11C, ATP13A3, ATP1A1, ATP1A3, ATP1B1, ATP1B3, ATP2A2, ATP2B1, ATP2B4, ATP5F1A, ATP5F1B, ATP6V0A1, ATP6V0D1, ATP6V1A, ATP6V1B2, ATRN, ATXN10, AURKB, AZGP1, AZI2, AZU1, BAG2, BAG3, BAG5, BAIAP2, BAIAP2L1, BAX, BCAP31, BCL2L12, BCR, BDH2, BICD2, BID, BLMH, BLVRA, BOLA2, BRAT1, BROX, BSG, BTN2A1, BUB1, BUB1B, BUB3, BZW1, BZW2, C11orf98, C1orf226, C8orf33, CA2, CAB39, CACHD1, CACNA2D1, CACNA2D2, CACYBP, CAD, CADM1, CADPS, CALCOCO2, CALD1, CALR, CAND1, CANX, CAP1, CAPN1, CAPN15, CAPN2, CAPN7, CAPNS1, CAPZA1, CAPZA2, CAPZB, CARM1, CARMIL1, CARS1, CASK, CASP14, CASP3, CAT, CBFB, CBR1, CBS, CC2D1A, CC2D1B, CCDC124, CCDC22, CCDC50, CCDC8, CCDC88A, CCHCR1, CCNB1, CCNY, CCNYL1, CCT2, CCT3, CCT4, CCT5, CCT6A, CCT6B, CCT7, CCT8, CD109, CD151, CD276, CD2AP, CD44, CD47, CD55, CD59, CD63, CD81, CD9, CD99, CDC123, CDC20, CDC37, CDC42, CDC42BPA, CDC42BPB, CDC50A, CDC6, CDH2, CDK1, CDK2, CDK4, CDK6, CDSN, CEMIP2, CENPE, CEP135, CEP164, CEP192, CEP55, CEP85, CFL1, CFL2, CHMP1A, CHMP1B, CHMP2A, CHMP2B, CHMP3, CHMP4A, CHMP4B, CHMP5, CHMP6, CHORDC1, CHP1, CHUK, CIB1, CIP2A, CIT, CKAP5, CKB, CLDN12, CLDND1, CLIC1, CLIC4, CLINT1, CLTC, CLTCL1, CLUH, CMPK1, CMTM6, CMTM7, CNDP2, CNN3, CNNM2, CNNM3, CNNM4, CNOT1, CNOT10, CNOT12, CNOT2, CNOT3, CNOT4, CNOT9, CNP, CNTN1, COG2, COL18A1, COMMD3, COMMD9, COPA, COPB1, COPB2, COPE, COPG1, COPS3, COPS6, COPS7A, COPZ1, CORO1B, CORO1C, CORO7, COTL1, CPD, CPNE1, CPNE3, CPNE8, CPSF3, CRK, CRKL, CS, CSDE1, CSE1L, CSK, CSNK1A1, CSNK1G3, CSNK2A2, CSNK2B, CSPG4, CSPG5, CSRP2, CST6, CSTB, CTNNA1, CTNNA2, CTNNAL1, CTNNB1, CTNND1, CTPS1, CTSD, CTSG, CTTN, CUL1, CUL3, CUL5, CUL7, CXADR, CYFIP1, CYFIP2, CYLD, CYRIB, DAAM1, DAG1, DAPK1, DARS1, DBN1, DBNL, DCAF7, DCD, DCTN1, DCTN2, DCTPP1, DCXR, DDAH1, DDAH2, DDB1, DDHD1, DDI2, DDX1, DDX17, DDX18, DDX20, DDX6, DENND6A, DENR, DESI1, DHFR, DHPS, DHX15, DHX36, DHX9, DIAPH1, DIAPH3, DIP2A, DIP2B, DIP2C, DIRAS1, DIS3, DLD, DLG1, DLG3, DMD, DNAAF5, DNAJA1, DNAJA2, DNAJB1, DNAJB6, DNAJC12, DNAJC5, DNAJC7, DNM2, DNM3, DNMBP, DNPH1, DOCK1, DOCK7, DPH2, DPH6, DPP3, DPP9, DPYSL2, DRG1, DRG2, DSC1, DSC2, DSC3, DSG1, DSG2, DSP, DST, DSTN, DTYMK, DUSP3, DUSP9, DUT, DVL2, DVL3, DYNC1H1, DYNC1I2, DYNC1LI1, ECD, ECE1, ECHS1, ECI1, ECM1, ECPAS, EDC4, EDIL3, EEF1A2, EEF1D, EEF1E1, EEF1G, EEF2, EFCAB7, EFNB1, EFR3A, EFR3B, EFTUD2, EGFR, EHBP1, EHBP1L1, EHD1, EHD3, EHD4, EIF2B2, EIF2B3, EIF3A, EIF3B, EIF3D, EIF3E, EIF3F, EIF3G, EIF3H, EIF3I, EIF3K, EIF3L, EIF3M, EIF4A1, EIF4A2, EIF4B, EIF4E, EIF4E2, EIF4G1, EIF4G2, EIF5, EIF5B, EIF6, ELANE, ELMO2, ELOC, ELP1, ELP2, ELP6, ENAH, ENO1, ENOPH1, ENPP1, ENTR1, EPB41, EPB41L1, EPB41L2, EPB41L3, EPB41L5, EPHA2, EPHA4, EPHA7, EPHB2, EPN1, EPRS1, EPS15, EPS15L1, EPS8, ERBB2, ERBIN, ERC1, ERH, ERP29, ESD, ESYT1, ETF1, ETFB, EVA1B, EXOC1, EXOC2, EXOC4, EXOC5, EXOC6, EXOC6B, EXOC7, EXOC8, EXOSC3, EXOSC4, EXOSC5, EZR, F11R, FABP5, FAF1, FAH, FAM171A1, FAM171A2, FAM234A, FANCG, FARP1, FARP2, FARSA, FARSB, FASN, FBXO7, FDPS, FERMT1, FERMT2, FH, FHL1, FIBP, FIGNL1, FKBP1A, FKBP4, FLG, FLG2, FLII, FLNA, FLNB, FLNC, FLOT1, FLOT2, FLRT3, FLVCR1, FMNL2, FSCN1, FTH1, FTL, FTSJ1, FYN, G6PD, GAB1, GAK, GALK1, GAMT, GANAB, GAPDH, GAPVD1, GARRE1, GART, GATD1, GCN1, GDI1, GDI2, GGA1, GGA3, GGCT, GGH, GIGYF2, GINS2, GINS4, GIPC1, GIPC2, GIT1, GJA1, GJC1, GLA, GLI3, GLIPR2, GLMN, GLO1, GLOD4, GLRX3, GLTP, GLUL, GMPPA, GMPS, GNA11, GNA13, GNA14, GNAI1, GNAI2, GNAI3, GNAL, GNAQ, GNAS, GNB1, GNB2, GNB4, GNG12, GNG5, GNPNAT1, GOLGA7, GOT1, GOT2, GPC4, GPHN, GPI, GPM6A, GPM6B, GPN1, GPRIN1, GPSM1, GPSM2, GPX1, GRB10, GRB2, GRHPR, GRK6, GRPEL1, GSDMA, GSN, GSR, GSS, GSTM3, GSTO1, GSTP1, GSTZ1, GTPBP1, GUK1, GYS1, H2AC6, H2BC26, H4C1, HAL, HARS1, HAX1, HBS1L, HDDC2, HDLBP, HEATR1, HEATR5A, HEATR5B, HEATR6, HEBP1, HEBP2, HECTD1, HECW2, HGS, HINT3, HIP1, HIP1R, HLA-A, HLA-B, HMBS, HMGCS1, HNRNPA1, HNRNPA2B1, HNRNPAB, HNRNPC, HNRNPF, HNRNPH1, HNRNPH3, HNRNPK, HNRNPM, HNRNPR, HNRNPU, HOOK1, HPRT1, HPS5, HPS6, HRAS, HRNR, HSD17B10, HSD17B4, HSP90AA1, HSP90AB1, HSP90B1, HSPA14, HSPA1L, HSPA4, HSPA4L, HSPA5, HSPA6, HSPA8, HSPA9, HSPB1, HSPD1, HSPE1, HSPH1, HUWE1, HYCC1, HYOU1, IARS1, IDE, IDH1, IDH3A, IDI1, IFNGR1, IFT172, IFT27, IGF1R, IGF2BP1, IGF2R, IGSF3, IGSF8, IKBKG, ILF2, ILF3, ILK, IMMT, IMPDH2, INCENP, INPPL1, INTS2, INTS7, IPO11, IPO4, IPO5, IPO7, IPO8, IPO9, IQGAP1, IQGAP2, IQGAP3, IQSEC1, IRAK1, IRS4, ISOC1, IST1, ITCH, ITFG1, ITGA1, ITGA2, ITGA4, ITGA5, ITGA6, ITGAV, ITGB1, ITGB5, ITGB6, ITSN1, JAK1, JAM3, JUP, KARS1, KATNAL2, KCNJ10, KCTD12, KCTD3, KHNYN, KHSRP, KIAA1671, KIDINS220, KIF14, KIF20A, KIF21B, KIF23, KIF2A, KIF2C, KIF4A, KIF5B, KIF7, KIFAP3, KIFBP, KIRREL1, KLHL13, KLHL21, KLHL22, KLHL9, KLRG2, KNTC1, KPLCE, KPNA1, KPNA2, KPNA3, KPNA4, KPNA6, KPNB1, KPRP, KRAS, KRT1, KRT10, KRT13, KRT14, KRT15, KRT16, KRT17, KRT18, KRT2, KRT23, KRT27, KRT3, KRT33B, KRT4, KRT5, KRT6A, KRT6B, KRT6C, KRT77, KRT78, KRT8, KRT80, KRT84, KRT9, LAMP1, LAMTOR1, LAP3, LARP1, LARS1, LATS1, LDHA, LDHB, LGALS7, LHFPL2, LIMA1, LIMD1, LIN7A, LIN7C, LLGL1, LMAN2, LNX2, LOXHD1, LPAR1, LRCH2, LRCH3, LRIG1, LRPPRC, LRRC1, LRRC40, LRRC47, LRRC57, LRRC8A, LRRC8C, LSM12, LSR, LTA4H, LTF, LTV1, LUZP1, LYN, LYPLA1, LYPLA2, LYPLAL1, LYZ, LZTS2, M6PR, MACF1, MACROH2A1, MAD2L1, MAGED1, MAGED2, MAGEE1, MAP2K7, MAP3K6, MAP3K7, MAP4K4, MAP4K5, MAPK1, MAPK1IP1L, MAPK3, MAPKAP1, MAPRE1, MAPRE2, MARCHF7, MARCKS, MARCKSL1, MARK2, MARK3, MAT2A, MATR3, MCAM, MCC, MCM3, MCM5, MCM7, MCTS1, MDH1, MDH2, MEAK7, MED20, MELTF, MEMO1, MERTK, METTL13, METTL26, METTL5, MFGE8, MIB1, MICALL1, MID1, MIF, MINK1, MIS18A, MITD1, MLF2, MMS19, MOB1B, MON2, MOXD1, MPDU1, MPI, MPO, MPP1, MPP2, MPP7, MPZL1, MRI1, MRPL13, MRPS7, MSN, MTAP, MTHFD1, MTHFS, MTMR14, MTOR, MTR, MVB12A, MVB12B, MYADM, MYH10, MYH14, MYH9, MYO10, MYO18A, MYO1B, MYO1C, MYO1D, MYO1E, MYO6, N4BP1, NAA15, NAA50, NACA, NAE1, NAMPT, NANS, NAP1L1, NAP1L4, NAPA, NAPG, NARS1, NAXE, NBR1, NCAM1, NCAPD2, NCAPG, NCCRP1, NCDN, NCK2, NCKAP1, NCKIPSD, NCR3LG1, NCS1, NCSTN, NDC1, NDFIP1, NDFIP2, NDRG1, NDRG3, NDUFS3, NECAP2, NECTIN2, NEDD4, NEDD4L, NEDD8, NEK9, NEMF, NEO1, NF2, NHERF1, NHERF2, NHLRC2, NHSL3, NIBAN2, NISCH, NMD3, NME1, NME7, NOC4L, NONO, NOTCH1, NOTCH2, NOTCH3, NPC1, NPEPPS, NPLOC4, NPM1, NPTN, NQO2, NRAS, NRP1, NSF, NSFL1C, NT5C, NTMT1, NTPCR, NUBP2, NUCLEOLIN, NUDC, NUDT16, NUDT21, NUDT5, NUMB, NUP107, NUP133, NUP155, NUP160, NUP188, NUP205, NUP214, NUP35, NUP37, NUP43, NUP54, NUP58, NUP62, NUP85, NUP88, NUP93, NUP98, NXF1, NXF2, NXN, OAT, OBI1, OBSL1, OCLN, OCRL, OGT, OLA1, OSBP, OSBPL11, OSGEP, OSTF1, OTUB1, P4HB, PA2G4, PABPC4, PACSIN2, PACSIN3, PAFAH1B1, PAFAH1B2, PAFAH1B3, PAICS, PAK4, PALM2AKAP2, PAN2, PAN3, PARK7, PARP1, PARP4, PAX1, PCBP1, PCBP2, PCDH7, PCDH9, PCMT1, PCNA, PDAP1, PDCD10, PDCD2L, PDCD6, PDCD6IP, PDE12, PDE8A, PDHB, PDIA3, PDIA4, PDIA6, PDLIM1, PDLIM5, PDLIM7, PDZD11, PEBP1, PEF1, PELI1, PELP1, PEPD, PEX1, PEX5, PFAS, PFDN2, PFKL, PFKM, PFKP, PFN1, PGAM1, PGD, PGK1, PGLS, PGM1, PGM2, PGRMC1, PHACTR4, PHB1, PHB2, PHF23, PHGDH, PHKA1, PHLDB3, PI4KA, PICALM, PIK3C2B, PIK3R1, PIK3R2, PIK3R4, PIN1, PIP4K2A, PIP4K2C, PITHD1, PITPNB, PJA1, PKM, PKN1, PKN2, PKN3, PKP2, PKP4, PLAA, PLCB3, PLCD3, PLCG1, PLCG2, PLCH1, PLD2, PLEKHA5, PLEKHB2, PLEKHF2, PLEKHG4, PLK1, PLP2, PLS1, PLS3, PLSCR1, PLTP, PLXNA1, PLXNA2, PLXNA4, PLXNB2, PMVK, PNP, PNPO, PODXL, PODXL2, POF1B, POLA2, POLR1B, POLR1C, POLR2B, POLR2C, POLR2E, POLR2G, PPA1, PPAT, PPFIA1, PPFIBP1, PPIA, PPIB, PPP1CA, PPP1CB, PPP1CC, PPP1R10, PPP1R12A, PPP1R13L, PPP1R14B, PPP1R7, PPP1R9B, PPP2R1A, PPP2R2A, PPP2R5D, PPP3CA, PPP4C, PPP5C, PPP6C, PPP6R1, PRC1, PRDX1, PRDX2, PRDX3, PRDX4, PRDX6, PREP, PRKAA1, PRKAA2, PRKAR1A, PRKAR2A, PRKCI, PRKDC, PRMT1, PRMT5, PRNP, PROC, PROSER2, PRPS1, PRPS2, PRTFDC1, PRTN3, PSAT1, PSD3, PSEN1, PSMA1, PSMA2, PSMA3, PSMA4, PSMA5, PSMA6, PSMA7, PSMB1, PSMB2, PSMB3, PSMB4, PSMB5, PSMB6, PSMB7, PSMC1, PSMC2, PSMC3, PSMC4, PSMC5, PSMC6, PSMD1, PSMD10, PSMD11, PSMD12, PSMD13, PSMD14, PSMD2, PSMD3, PSMD4, PSMD5, PSMD6, PSMD7, PSMF1, PSMG1, PSPH, PTGES3, PTGFRN, PTK2, PTK7, PTPN11, PTPN13, PTPN14, PTPN23, PTPRA, PTPRF, PTPRG, PTPRJ, PTPRK, PTPRU, PTTG1IP, PUM1, PVR, PYCR2, PYCR3, PYGB, PYGL, QDPR, QTRT1, RAB10, RAB12, RAB13, RAB14, RAB18, RAB1A, RAB21, RAB22A, RAB23, RAB2A, RAB2B, RAB31, RAB34, RAB35, RAB39A, RAB3D, RAB3GAP1, RAB3GAP2, RAB4A, RAB5A, RAB5B, RAB5C, RAB6A, RAB6B, RAB7A, RAB8A, RAB8B, RAB9A, RABGGTB, RAC1, RAC3, RACGAP1, RACK1, RAD23B, RADIL, RAE1, RAI14, RALA, RALB, RAN, RANBP1, RANGAP1, RANGRF, RAP1A, RAP1B, RAP1GDS1, RAP2A, RAP2B, RAP2C, RARS1, RASA2, RASAL2, RBBP4, RBBP7, RBM14, RBM4, RDX, REL, RELA, RELL1, REPS1, REXO2, RFC2, RFTN1, RHEB, RHOA, RHOB, RHOC, RHOG, RHOQ, RICTOR, RIPOR1, RNASE7, RND3, RNF114, RNF115, RNF126, RNF31, RNH1, RNPEP, RO60, ROBO1, ROCK1, ROCK2, ROR1, RP2, RPAP1, RPAP3, RPIA, RPL10, RPL10A, RPL11, RPL12, RPL13, RPL13A, RPL14, RPL15, RPL17, RPL18, RPL18A, RPL19, RPL21, RPL22, RPL23, RPL23A, RPL24, RPL26, RPL27, RPL27A, RPL28, RPL29, RPL3, RPL30, RPL32, RPL34, RPL35, RPL36, RPL38, RPL4, RPL5, RPL6, RPL7, RPL7A, RPL8, RPL9, RPLP1, RPN1, RPS10, RPS11, RPS12, RPS13, RPS14, RPS15A, RPS16, RPS17, RPS18, RPS19, RPS2, RPS20, RPS23, RPS24, RPS25, RPS3, RPS3A, RPS4X, RPS5, RPS6, RPS6KA3, RPS7, RPS8, RPS9, RPSA, RPTOR, RRAS, RRAS2, RRM1, RSU1, RTCB, RTN3, RTN4, RTN4RL2, RTRAF, RUVBL1, RUVBL2, S100A8, S100A9, SACK1C, SACK1D, SACK1H, SAMD4B, SASS6, SAV1, SBDS, SBF1, SBSN, SCAMP2, SCAMP3, SCAMP4, SCARB1, SCARB2, SCFD1, SCLT1, SCRIB, SCYL2, SDCBP, SDHA, SDK2, SEC13, SEC16A, SEC22B, SEC23A, SEC23B, SEC24A, SEC24B, SEC24C, SEC24D, SEH1L, SEPTIN10, SEPTIN11, SEPTIN6, SEPTIN7, SEPTIN8, SEPTIN9, SERBP1, SERINC1, SERINC3, SERINC5, SERPINF1, SF3B1, SF3B3, SFPQ, SFXN1, SGTA, SH3BP4, SH3GL1, SH3GLB1, SH3KBP1, SHC1, SHCBP1, SHISA2, SHKBP1, SHMT2, SHOC2, SHPK, SIAH1, SIK2, SIK3, SIPA1L2, SIRT2, SKP1, SLC12A2, SLC12A7, SLC16A1, SLC16A10, SLC19A1, SLC19A2, SLC1A3, SLC1A4, SLC1A5, SLC20A1, SLC20A2, SLC23A2, SLC25A11, SLC25A5, SLC26A2, SLC26A6, SLC29A1, SLC2A1, SLC31A1, SLC35F2, SLC38A1, SLC38A2, SLC39A10, SLC39A14, SLC39A6, SLC3A2, SLC43A1, SLC44A1, SLC44A2, SLC4A2, SLC4A7, SLC5A6, SLC6A15, SLC6A16, SLC6A6, SLC6A8, SLC6A9, SLC7A1, SLC7A11, SLC7A2, SLC7A5, SLC7A6, SLC8A1, SLC9A1, SLIT2, SLITRK5, SLK, SLPI, SMC1A, SMC2, SMC3, SMC4, SMG5, SMG7, SMPDL3B, SMS, SMURF1, SMURF2, SNAP23, SND1, SNF8, SNRPB2, SNTB1, SNTB2, SNX17, SNX18, SNX2, SNX27, SNX3, SNX5, SNX6, SNX9, SOD1, SOD2, SON, SPAG5, SPAG9, SPART, SPAST, SPATA2, SPATA2L, SPC24, SPC25, SPR, SPRYD7, SPTAN1, SPTBN1, SPTBN2, SQSTM1, SRC, SRI, SRM, SRP68, SRSF3, SRSF7, SSB, SSBP1, SSR3, STAM, STAMBP, STAT3, STAT5B, STIL, STIP1, STK10, STK11IP, STK24, STK26, STK3, STK4, STMN1, STMN2, STOM, STRAP, STUB1, STX12, STX2, STX3, STX4, STX7, STX8, STXBP1, STXBP2, STXBP3, STXBP4, SUGT1, SURF4, SUSD5, SYNCRIP, SYNGR2, SYPL1, TAB1, TAB2, TAB3, TAGLN2, TALDO1, TANC1, TANC2, TAOK1, TAOK2, TARBP1, TARDBP, TARS1, TARS2, TAX1BP1, TBC1D10A, TBC1D10B, TBC1D15, TBC1D4, TBC1D9B, TBCA, TBCB, TBCD, TBCE, TBK1, TBKBP1, TCAF1, TCERG1, TCP1, TELO2, TENM3, TEX10, TF, TFCP2, TFG, TFRC, TGFBI, TGFBR1, TGM1, TGM3, TGM5, THADA, THOC3, THOP1, TIA1, TIAL1, TIGD1, TIPRL, TJP1, TJP2, TK1, TKT, TLN1, TM9SF2, TMED10, TMED2, TMED4, TMED9, TMEM109, TMEM200B, TMEM237, TMEM33, TMEM44, TMEM9, TMOD3, TMX1, TNIK, TNIP1, TNIP2, TNPO1, TNPO2, TNPO3, TNRC6A, TNRC6B, TOLLIP, TOM1, TOM1L1, TOP1, TOP3B, TP53BP2, TPBG, TPD52L2, TPI1, TPM3, TPM4, TPP2, TPT1, TRAF6, TRAFD1, TRAP1, TRAPPC3, TRAPPC4, TRAPPC8, TRIM23, TRIM27, TRIM28, TRIM32, TRIM37, TRIM4, TRIM47, TRIM5, TRIM9, TRIP10, TRIP12, TRIP13, TRIP4, TRIP6, TSG101, TSN, TSPAN14, TSPAN18, TSPAN3, TSPAN6, TSPAN7, TSPAN9, TTC21B, TTC27, TTC4, TTC7B, TTF2, TTI1, TTK, TTLL12, TTYH2, TUBA1C, TUBB, TUBGCP2, TUBGCP4, TUBGCP6, TUFM, TWF1, TXN, TXNRD1, TYK2, TYMS, UACA, UAP1, UBA1, UBA5, UBAP1, UBAP2L, UBASH3B, UBE2K, UBE2L3, UBE2M, UBE2O, UBE2S, UBE2V1, UBE2V2, UBE3A, UBP1, UBQLN1, UBQLN2, UBXN1, UCHL1, UCHL3, UCHL5, UCK2, UFC1, UFD1, ULBP3, UMPS, UNC13B, UNC45A, UNC5B, UPF1, USO1, USP10, USP13, USP14, USP24, USP25, USP5, USP54, USP6NL, USP7, USP9X, USPL1, UTRN, VAC14, VAMP2, VAMP3, VAMP7, VANGL1, VARS1, VAT1, VAV2, VBP1, VCAN, VCL, VCP, VIM, VPS16, VPS25, VPS26A, VPS28, VPS29, VPS33A, VPS35, VPS37A, VPS37B, VPS37C, VPS4A, VPS4B, VPS51, VPS52, VTA1, VTI1B, WARS1, WASF1, WASF2, WASHC5, WASL, WDCP, WDR1, WDR36, WDR48, WDR54, WDR6, WDR62, WDR77, WDR91, WRNIP1, WWP1, WWP2, XPNPEP1, XPO1, XPO4, XPO5, XPO6, XPO7, XPOT, XRCC5, XRCC6, XRN1, YARS1, YES1, YIF1B, YKT6, YOD1, YRDC, YWHAB, YWHAE, YWHAG, YWHAH, YWHAQ, YWHAZ, ZC3HAV1, ZC3HAV1L, ZDHHC5, ZDHHC8, ZNF326, ZNRF1, ZW10, ZYX

Column: JCB_202012097_DataS1.xlsx-VHL_KD_filteredProteinGroups-Gene_names
Caption: used in this study. Table S3 lists the chemical reagents used in this study. **Data S1**  provides information about the proteomics data generated in this study  Click here for additional data file
Genes (1868): AAAS, AARS1, AASDHPPT, ABCB1, ABCC1, ABCC4, ABCE1, ABCF2, ABHD14B, ABI1, ABI2, ABL2, ABRACL, ACACA, ACAP1, ACAT2, ACD, ACLY, ACO1, ACO2, ACOT7, ACP1, ACSL4, ACTB, ACTG1, ACTN1, ACTN4, ACTR1A, ACTR2, ACTR3, ACY1, ADAM10, ADAM9, ADD1, ADGRL2, ADGRL3, ADH5, ADI1, ADRM1, ADSL, ADSS2, AFDN, AFG2A, AFG2B, AGFG1, AGL, AGO1, AGO2, AGO3, AGPS, AGTRAP, AHCY, AHCYL1, AHNAK, AHSA1, AIDA, AIFM1, AIRE, AK1, AK2, AK6, AKAP12, AKR1A1, AKR1B1, AKT1, AKT2, AKT3, ALCAM, ALDH16A1, ALDH18A1, ALDH1A2, ALDH7A1, ALDH9A1, ALDOA, ALDOC, ALMS1, ALPL, AMER1, AMOT, ANAPC1, ANAPC10, ANAPC4, ANAPC5, ANKFY1, ANKIB1, ANKRD13A, ANKRD36, ANKRD50, ANLN, ANO6, ANXA1, ANXA11, ANXA3, ANXA5, ANXA6, ANXA7, AP1B1, AP1G1, AP2A1, AP2A2, AP2B1, AP2M1, AP3B1, AP5B1, APC, APEH, APH1A, APPL1, APRT, ARCN1, ARF4, ARF5, ARF6, ARG1, ARHGAP39, ARHGAP5, ARHGDIA, ARHGEF1, ARHGEF39, ARL15, ARL3, ARL4C, ARL6, ARL6IP1, ARL8A, ARL8B, ARMC6, ARPC1A, ARPC1B, ARPC2, ARPC3, ARPC4, ARRB2, ARRDC1, ARV1, ARVCF, ASCC2, ASCC3, ASNS, ATG9A, ATIC, ATOH1, ATP11C, ATP13A3, ATP1A1, ATP1A3, ATP1B1, ATP1B3, ATP2A2, ATP2B1, ATP2B4, ATP5F1A, ATP5F1B, ATP6V0A1, ATP6V0D1, ATP6V1A, ATP6V1B2, ATRN, ATXN10, AURKB, AZGP1, AZI2, AZU1, BAG2, BAG3, BAG5, BAIAP2, BAIAP2L1, BAX, BCAP31, BCL2L12, BCR, BDH2, BICD2, BID, BLMH, BLVRA, BOLA2, BRAT1, BROX, BSG, BTN2A1, BUB1, BUB1B, BUB3, BZW1, BZW2, C1orf226, C8orf33, CA2, CAB39, CACHD1, CACNA2D1, CACNA2D2, CACYBP, CAD, CADM1, CADPS, CALCOCO2, CALD1, CALR, CAND1, CANX, CAP1, CAPN1, CAPN15, CAPN2, CAPN7, CAPNS1, CAPZA1, CAPZA2, CAPZB, CARM1, CARMIL1, CARS1, CASK, CASP14, CASP3, CAT, CBFB, CBR1, CBS, CC2D1A, CC2D1B, CCDC124, CCDC22, CCDC50, CCDC8, CCDC88A, CCHCR1, CCNB1, CCNY, CCNYL1, CCT2, CCT3, CCT4, CCT5, CCT6A, CCT6B, CCT7, CCT8, CD109, CD151, CD276, CD2AP, CD44, CD47, CD55, CD59, CD63, CD81, CD9, CD99, CDC123, CDC20, CDC37, CDC42, CDC42BPA, CDC42BPB, CDC50A, CDC6, CDH2, CDK1, CDK2, CDK4, CDK6, CDSN, CEMIP2, CENPE, CEP135, CEP164, CEP192, CEP55, CEP85, CFL1, CFL2, CHMP1A, CHMP1B, CHMP2A, CHMP2B, CHMP3, CHMP4A, CHMP4B, CHMP5, CHMP6, CHORDC1, CHP1, CHUK, CIB1, CIP2A, CIT, CKAP5, CKB, CLDN12, CLDND1, CLIC1, CLIC4, CLINT1, CLTC, CLTCL1, CLUH, CMPK1, CMTM6, CMTM7, CNDP2, CNN3, CNNM2, CNNM3, CNNM4, CNOT1, CNOT10, CNOT12, CNOT2, CNOT3, CNOT4, CNOT9, CNP, CNTN1, COG2, COL18A1, COMMD3, COMMD9, COPA, COPB1, COPB2, COPE, COPG1, COPS3, COPS6, COPS7A, COPZ1, CORO1B, CORO1C, CORO7, COTL1, CPD, CPNE1, CPNE3, CPNE8, CPSF3, CRK, CRKL, CS, CSDE1, CSE1L, CSK, CSNK1A1, CSNK1G3, CSNK2A2, CSNK2B, CSPG4, CSPG5, CSRP2, CST6, CSTB, CTNNA1, CTNNA2, CTNNAL1, CTNNB1, CTNND1, CTPS1, CTSD, CTSG, CTTN, CUL1, CUL3, CUL5, CUL7, CXADR, CYFIP1, CYFIP2, CYLD, CYRIB, DAAM1, DAG1, DAPK1, DARS1, DBN1, DBNL, DCAF7, DCD, DCTN1, DCTN2, DCTPP1, DCXR, DDAH1, DDAH2, DDB1, DDHD1, DDI2, DDX1, DDX17, DDX18, DDX20, DDX6, DENND6A, DENR, DESI1, DHFR, DHPS, DHX15, DHX36, DHX9, DIAPH1, DIAPH3, DIP2A, DIP2B, DIP2C, DIRAS1, DIS3, DLD, DLG1, DLG3, DMD, DNAAF5, DNAJA1, DNAJA2, DNAJB1, DNAJB6, DNAJC5, DNAJC7, DNM2, DNM3, DNMBP, DNPH1, DOCK1, DOCK7, DPH2, DPH6, DPP3, DPP9, DPYSL2, DRG1, DRG2, DSC1, DSC2, DSC3, DSG1, DSG2, DSP, DST, DSTN, DTYMK, DUSP3, DUSP9, DUT, DVL2, DVL3, DYNC1H1, DYNC1I2, DYNC1LI1, ECD, ECE1, ECHS1, ECI1, ECM1, ECPAS, EDC4, EDIL3, EEF1A2, EEF1D, EEF1E1, EEF1G, EEF2, EFNB1, EFR3A, EFR3B, EFTUD2, EGFR, EHBP1, EHD1, EHD3, EHD4, EIF2B2, EIF2B3, EIF3A, EIF3B, EIF3D, EIF3E, EIF3F, EIF3G, EIF3H, EIF3I, EIF3K, EIF3L, EIF3M, EIF4A1, EIF4A2, EIF4B, EIF4E, EIF4E2, EIF4G1, EIF4G2, EIF5, EIF5B, EIF6, ELANE, ELMO2, ELOC, ELP1, ELP2, ELP6, ENAH, ENO1, ENOPH1, ENPP1, ENTR1, EPB41, EPB41L1, EPB41L2, EPB41L3, EPB41L5, EPHA2, EPHA4, EPHA7, EPHB2, EPN1, EPRS1, EPS15, EPS15L1, EPS8, ERBB2, ERBIN, ERC1, ERH, ESD, ESYT1, ETF1, ETFB, EVA1B, EXOC1, EXOC2, EXOC4, EXOC5, EXOC6, EXOC6B, EXOC7, EXOC8, EXOSC3, EXOSC4, EXOSC5, EZR, F11R, FABP5, FAF1, FAH, FAM171A1, FAM171A2, FAM234A, FANCG, FARP1, FARP2, FARSA, FARSB, FASN, FBXO7, FDPS, FERMT1, FERMT2, FH, FHL1, FIBP, FIGNL1, FKBP1A, FKBP4, FLII, FLNA, FLNB, FLNC, FLOT1, FLOT2, FLRT3, FLVCR1, FMNL2, FSCN1, FTH1, FTL, FTSJ1, FYN, G6PD, GAB1, GAK, GALK1, GAMT, GANAB, GAPDH, GAPVD1, GARRE1, GART, GATD1, GCN1, GDI1, GDI2, GGA1, GGA3, GGCT, GGH, GIGYF2, GINS2, GINS4, GIPC1, GIPC2, GIT1, GJA1, GJC1, GLA, GLI3, GLIPR2, GLMN, GLO1, GLOD4, GLRX3, GLTP, GLUL, GMPPA, GMPS, GNA11, GNA13, GNA14, GNAI1, GNAI2, GNAI3, GNAQ, GNAS, GNB1, GNB2, GNB4, GNG12, GNG5, GNPNAT1, GOLGA7, GOT1, GOT2, GPC4, GPHN, GPI, GPM6A, GPM6B, GPN1, GPRIN1, GPSM1, GPSM2, GPX1, GRB10, GRB2, GRHPR, GRK6, GRPEL1, GSDMA, GSR, GSS, GSTM3, GSTO1, GSTP1, GSTZ1, GTPBP1, GUK1, GYS1, H2AC6, H4C1, HAL, HARS1, HAX1, HBS1L, HDDC2, HDLBP, HEATR1, HEATR5A, HEATR5B, HEATR6, HEBP1, HEBP2, HECTD1, HECW2, HGS, HINT3, HIP1, HIP1R, HLA-A, HLA-B, HMBS, HMGCS1, HNRNPA1, HNRNPA2B1, HNRNPAB, HNRNPC, HNRNPF, HNRNPH1, HNRNPH3, HNRNPK, HNRNPM, HNRNPR, HNRNPU, HOOK1, HPRT1, HPS5, HPS6, HRAS, HSD17B10, HSD17B4, HSP90AA1, HSP90AB1, HSP90B1, HSPA14, HSPA1L, HSPA4, HSPA4L, HSPA5, HSPA6, HSPA8, HSPA9, HSPB1, HSPD1, HSPE1, HSPH1, HUWE1, HYCC1, HYOU1, IARS1, IDE, IDH1, IDH3A, IDI1, IFNGR1, IFT172, IFT27, IGF1R, IGF2BP1, IGF2R, IGSF3, IGSF8, IKBKG, ILF2, ILF3, ILK, IMMT, IMPDH2, INCENP, INPPL1, INTS2, INTS7, IPO11, IPO4, IPO5, IPO7, IPO8, IPO9, IQGAP1, IQGAP2, IQGAP3, IQSEC1, IRAK1, IRS4, ISOC1, IST1, ITCH, ITFG1, ITGA1, ITGA2, ITGA4, ITGA5, ITGA6, ITGAV, ITGB1, ITGB5, ITGB6, JAK1, JAM3, JUP, KARS1, KATNAL2, KCNJ10, KCTD12, KCTD3, KHNYN, KHSRP, KIAA1671, KIDINS220, KIF14, KIF20A, KIF21B, KIF23, KIF2A, KIF2C, KIF4A, KIF5B, KIF7, KIFAP3, KIFBP, KIRREL1, KLHL13, KLHL21, KLHL22, KLHL9, KLRG2, KNTC1, KPLCE, KPNA1, KPNA2, KPNA3, KPNA4, KPNA6, KPNB1, KPRP, KRAS, KRT1, KRT18, KRT2, LAMP1, LAMTOR1, LAP3, LARP1, LARS1, LATS1, LDHA, LDHB, LGALS7, LHFPL2, LIMA1, LIMD1, LIN7A, LIN7C, LLGL1, LMAN2, LNX2, LOXHD1, LPAR1, LRCH2, LRCH3, LRIG1, LRPPRC, LRRC1, LRRC40, LRRC47, LRRC57, LRRC8A, LRRC8C, LSM12, LSR, LTA4H, LTF, LTV1, LUZP1, LYN, LYPLA1, LYPLA2, LYPLAL1, LYZ, LZTS2, M6PR, MACF1, MACROH2A1, MAD2L1, MAGED1, MAGED2, MAGEE1, MAP2K7, MAP3K6, MAP3K7, MAP4K4, MAP4K5, MAPK1, MAPK1IP1L, MAPK3, MAPKAP1, MAPRE1, MAPRE2, MARCHF7, MARCKS, MARCKSL1, MARK2, MARK3, MAT2A, MATR3, MCAM, MCC, MCM3, MCM5, MCM7, MCTS1, MDH1, MDH2, MEAK7, MED20, MELTF, MEMO1, MERTK, METTL13, METTL26, METTL5, MFGE8, MIB1, MICALL1, MID1, MIF, MINK1, MIS18A, MITD1, MLF2, MMS19, MOB1B, MON2, MOXD1, MPDU1, MPI, MPO, MPP1, MPP2, MPP7, MPZL1, MRI1, MRPL13, MRPS7, MSN, MTAP, MTHFD1, MTHFS, MTMR14, MTOR, MTR, MVB12A, MVB12B, MYADM, MYH10, MYH14, MYH9, MYO10, MYO18A, MYO1B, MYO1C, MYO1D, MYO1E, MYO6, N4BP1, NAA15, NAA50, NACA, NAE1, NAMPT, NANS, NAP1L1, NAP1L4, NAPA, NAPG, NARS1, NAXE, NBR1, NCAM1, NCAPD2, NCAPG, NCCRP1, NCDN, NCK2, NCKAP1, NCKIPSD, NCR3LG1, NCS1, NCSTN, NDC1, NDFIP1, NDFIP2, NDRG1, NDRG3, NDUFS3, NECAP2, NECTIN2, NEDD4, NEDD4L, NEDD8, NEK9, NEO1, NF2, NHERF1, NHERF2, NHLRC2, NHSL3, NIBAN2, NISCH, NMD3, NME1, NME7, NOC4L, NONO, NOTCH1, NOTCH2, NOTCH3, NPC1, NPEPPS, NPLOC4, NPM1, NPTN, NQO2, NRAS, NRP1, NSF, NSFL1C, NT5C, NTMT1, NTPCR, NUBP2, NUCLEOLIN, NUDC, NUDT16, NUDT21, NUDT5, NUMB, NUP107, NUP133, NUP155, NUP160, NUP188, NUP205, NUP214, NUP35, NUP37, NUP43, NUP54, NUP58, NUP62, NUP85, NUP88, NUP93, NUP98, NXF1, NXF2, NXN, OAT, OBI1, OBSL1, OCLN, OCRL, OGT, OLA1, OSBP, OSBPL11, OSGEP, OSTF1, OTUB1, P4HB, PA2G4, PABPC4, PACSIN2, PACSIN3, PAFAH1B1, PAFAH1B2, PAFAH1B3, PAICS, PAK4, PALM2AKAP2, PAN2, PAN3, PARK7, PARP1, PARP4, PAX1, PCBP1, PCBP2, PCDH7, PCDH9, PCMT1, PCNA, PDAP1, PDCD10, PDCD2L, PDCD6, PDCD6IP, PDE12, PDE8A, PDHB, PDIA3, PDIA4, PDIA6, PDLIM1, PDLIM5, PDLIM7, PDZD11, PEBP1, PEF1, PELI1, PELP1, PEPD, PEX1, PEX5, PFAS, PFDN2, PFKL, PFKM, PFKP, PFN1, PGAM1, PGD, PGK1, PGLS, PGM1, PGM2, PGRMC1, PHACTR4, PHB1, PHB2, PHF23, PHGDH, PHKA1, PHLDB3, PI4KA, PICALM, PIK3C2B, PIK3R1, PIK3R2, PIK3R4, PIN1, PIP4K2A, PIP4K2C, PITHD1, PITPNB, PJA1, PKM, PKN1, PKN2, PKN3, PKP2, PKP4, PLAA, PLCB3, PLCD3, PLCG1, PLCG2, PLCH1, PLD2, PLEKHA5, PLEKHB2, PLEKHF2, PLEKHG4, PLK1, PLP2, PLS1, PLS3, PLSCR1, PLTP, PLXNA1, PLXNA4, PLXNB2, PMVK, PNP, PNPO, PODXL, PODXL2, POF1B, POLA2, POLR1B, POLR1C, POLR2B, POLR2C, POLR2E, POLR2G, PPA1, PPAT, PPFIA1, PPFIBP1, PPIA, PPIB, PPP1CA, PPP1CB, PPP1CC, PPP1R10, PPP1R12A, PPP1R13L, PPP1R14B, PPP1R7, PPP1R9B, PPP2R1A, PPP2R2A, PPP2R5D, PPP3CA, PPP4C, PPP5C, PPP6C, PPP6R1, PRC1, PRDX1, PRDX2, PRDX3, PRDX4, PRDX6, PREP, PRKAA1, PRKAA2, PRKAR1A, PRKAR2A, PRKCI, PRKDC, PRMT1, PRMT5, PRNP, PROC, PROSER2, PRPS1, PRPS2, PRTFDC1, PRTN3, PSAT1, PSD3, PSEN1, PSMA1, PSMA2, PSMA3, PSMA4, PSMA5, PSMA6, PSMA7, PSMB1, PSMB2, PSMB3, PSMB4, PSMB5, PSMB6, PSMB7, PSMC1, PSMC2, PSMC3, PSMC4, PSMC5, PSMC6, PSMD1, PSMD10, PSMD11, PSMD12, PSMD13, PSMD14, PSMD2, PSMD3, PSMD4, PSMD5, PSMD6, PSMD7, PSMF1, PSMG1, PSPH, PTGES3, PTGFRN, PTK2, PTK7, PTPN11, PTPN13, PTPN14, PTPN23, PTPRA, PTPRF, PTPRG, PTPRJ, PTPRK, PTPRU, PTTG1IP, PUM1, PVR, PYCR2, PYCR3, PYGB, PYGL, QDPR, QTRT1, RAB10, RAB12, RAB13, RAB14, RAB18, RAB1A, RAB21, RAB22A, RAB23, RAB2A, RAB2B, RAB31, RAB34, RAB35, RAB39A, RAB3D, RAB3GAP1, RAB3GAP2, RAB4A, RAB5A, RAB5B, RAB5C, RAB6A, RAB6B, RAB7A, RAB8A, RAB8B, RAB9A, RABGGTB, RAC1, RAC3, RACGAP1, RACK1, RAD23B, RADIL, RAE1, RAI14, RALA, RALB, RAN, RANBP1, RANGAP1, RANGRF, RAP1A, RAP1B, RAP1GDS1, RAP2A, RAP2B, RAP2C, RARS1, RASA2, RASAL2, RBBP4, RBBP7, RBM14, RBM4, RDX, REL, RELA, RELL1, REPS1, REXO2, RFC2, RFTN1, RHEB, RHOA, RHOB, RHOC, RHOG, RHOQ, RICTOR, RIPOR1, RNASE7, RND3, RNF114, RNF115, RNF126, RNF31, RNH1, RNPEP, RO60, ROBO1, ROCK1, ROCK2, ROR1, RP2, RPAP1, RPAP3, RPIA, RPL10, RPL10A, RPL11, RPL12, RPL13, RPL13A, RPL14, RPL15, RPL17, RPL18, RPL18A, RPL19, RPL21, RPL22, RPL23, RPL23A, RPL24, RPL26, RPL27, RPL27A, RPL28, RPL29, RPL3, RPL30, RPL32, RPL34, RPL35, RPL36, RPL38, RPL4, RPL5, RPL6, RPL7, RPL7A, RPL8, RPL9, RPLP1, RPN1, RPS10, RPS11, RPS12, RPS13, RPS14, RPS15A, RPS16, RPS17, RPS18, RPS19, RPS2, RPS20, RPS23, RPS24, RPS25, RPS3, RPS3A, RPS4X, RPS5, RPS6, RPS6KA3, RPS7, RPS8, RPS9, RPSA, RPTOR, RRAS, RRAS2, RRM1, RSU1, RTCB, RTN3, RTN4, RTN4RL2, RTRAF, RUVBL1, RUVBL2, S100A8, S100A9, SACK1D, SACK1H, SAMD4B, SASS6, SAV1, SBDS, SBF1, SBSN, SCAMP2, SCAMP3, SCAMP4, SCARB1, SCARB2, SCFD1, SCLT1, SCRIB, SCYL2, SDCBP, SDHA, SDK2, SEC13, SEC16A, SEC22B, SEC23A, SEC23B, SEC24A, SEC24B, SEC24C, SEC24D, SEH1L, SEPTIN10, SEPTIN11, SEPTIN6, SEPTIN7, SEPTIN8, SEPTIN9, SERBP1, SERINC1, SERINC3, SERINC5, SF3B1, SF3B3, SFPQ, SFXN1, SGTA, SH3BP4, SH3GL1, SH3GLB1, SH3KBP1, SHC1, SHCBP1, SHISA2, SHKBP1, SHMT2, SHOC2, SHPK, SIAH1, SIK2, SIK3, SIPA1L2, SIRT2, SKP1, SLC12A2, SLC12A7, SLC16A1, SLC16A10, SLC19A1, SLC19A2, SLC1A3, SLC1A4, SLC1A5, SLC20A1, SLC20A2, SLC23A2, SLC25A11, SLC25A5, SLC26A2, SLC26A6, SLC29A1, SLC2A1, SLC31A1, SLC35F2, SLC38A1, SLC38A2, SLC39A10, SLC39A14, SLC39A6, SLC3A2, SLC43A1, SLC44A1, SLC44A2, SLC4A2, SLC4A7, SLC5A6, SLC6A15, SLC6A6, SLC6A8, SLC6A9, SLC7A1, SLC7A11, SLC7A2, SLC7A5, SLC7A6, SLC8A1, SLC9A1, SLIT2, SLITRK5, SLK, SLPI, SMC1A, SMC2, SMC3, SMC4, SMG5, SMG7, SMPDL3B, SMURF1, SMURF2, SNAP23, SND1, SNF8, SNRPB2, SNTB1, SNTB2, SNX17, SNX18, SNX2, SNX27, SNX3, SNX5, SNX6, SNX9, SOD1, SOD2, SON, SPAG5, SPAG9, SPART, SPAST, SPATA2, SPATA2L, SPC24, SPC25, SPR, SPRYD7, SPTAN1, SPTBN1, SPTBN2, SQSTM1, SRC, SRI, SRM, SRP68, SRSF3, SRSF7, SSB, SSBP1, SSR3, STAM, STAMBP, STAT3, STAT5B, STIL, STIP1, STK10, STK11IP, STK24, STK26, STK3, STK4, STMN1, STMN2, STOM, STRAP, STUB1, STX12, STX2, STX3, STX4, STX7, STX8, STXBP1, STXBP2, STXBP3, STXBP4, SUGT1, SURF4, SUSD5, SYNCRIP, SYNGR2, SYPL1, TAB1, TAB2, TAB3, TAGLN2, TALDO1, TANC1, TANC2, TAOK1, TAOK2, TARBP1, TARDBP, TARS1, TARS2, TAX1BP1, TBC1D10A, TBC1D10B, TBC1D15, TBC1D4, TBC1D9B, TBCA, TBCB, TBCD, TBCE, TBK1, TBKBP1, TCAF1, TCERG1, TCP1, TELO2, TENM3, TEX10, TF, TFCP2, TFG, TFRC, TGFBI, TGFBR1, TGM1, TGM3, TGM5, THADA, THOC3, THOP1, TIA1, TIAL1, TIGD1, TIPRL, TJP1, TJP2, TK1, TKT, TLN1, TM9SF2, TMED10, TMED2, TMED4, TMED9, TMEM109, TMEM200B, TMEM237, TMEM33, TMEM9, TMOD3, TMX1, TNIK, TNIP1, TNIP2, TNPO1, TNPO2, TNPO3, TNRC6A, TNRC6B, TOLLIP, TOM1, TOM1L1, TOP1, TP53BP2, TPBG, TPD52L2, TPI1, TPM3, TPM4, TPP2, TPT1, TRAF6, TRAFD1, TRAP1, TRAPPC3, TRAPPC4, TRAPPC8, TRIM23, TRIM27, TRIM28, TRIM32, TRIM37, TRIM4, TRIM47, TRIM5, TRIM9, TRIP10, TRIP12, TRIP13, TRIP4, TRIP6, TSG101, TSN, TSPAN14, TSPAN18, TSPAN3, TSPAN6, TSPAN7, TSPAN9, TTC21B, TTC27, TTC4, TTC7B, TTF2, TTI1, TTK, TTLL12, TTYH2, TUBA1C, TUBB, TUBGCP2, TUBGCP4, TUBGCP6, TUFM, TWF1, TXN, TXNRD1, TYK2, TYMS, UACA, UAP1, UBA1, UBA5, UBAP1, UBAP2L, UBASH3B, UBE2K, UBE2L3, UBE2M, UBE2O, UBE2S, UBE2V1, UBE2V2, UBE3A, UBP1, UBQLN1, UBQLN2, UBXN1, UCHL1, UCHL3, UCHL5, UCK2, UFC1, UFD1, ULBP3, UMPS, UNC13B, UNC45A, UNC5B, UPF1, USO1, USP10, USP13, USP14, USP24, USP25, USP5, USP54, USP6NL, USP7, USP9X, UTRN, VAC14, VAMP2, VAMP3, VAMP7, VANGL1, VARS1, VAT1, VAV2, VBP1, VCAN, VCL, VCP, VIM, VPS16, VPS25, VPS26A, VPS28, VPS29, VPS33A, VPS35, VPS37A, VPS37B, VPS37C, VPS4A, VPS4B, VPS51, VPS52, VTA1, VTI1B, WARS1, WASF1, WASF2, WASHC5, WASL, WDCP, WDR1, WDR36, WDR48, WDR54, WDR6, WDR62, WDR77, WDR91, WRNIP1, WWP1, WWP2, XPNPEP1, XPO1, XPO4, XPO5, XPO6, XPO7, XPOT, XRCC5, XRCC6, XRN1, YARS1, YES1, YIF1B, YKT6, YOD1, YRDC, YWHAB, YWHAE, YWHAG, YWHAH, YWHAQ, YWHAZ, ZC3HAV1, ZC3HAV1L, ZDHHC5, ZDHHC8, ZNF326, ZNRF1, ZW10, ZYX
